Paper: PMC10978761
Gene lists read by software from the paper's tables and supplementary files (Rummagene). Names were converted to human gene symbols, whatever the organism studied; row order is not kept.

Column: Table1.DOCX-0-Node
Genes (201): ABCC1 ABCG2 ACACA ADH1B ADH1C ADIPOR2 ADRA1A ADRA1B ADRB2 AHR AHSA1 AKR1B1 AKR1C1 AKR1C3 AKT1 ALOX5 APOB APOD APP AR ATP5F1B BAD BAX BCL2 BCL2L1 BIRC5 CA2 CASP3 CASP7 CASP8 CASP9 CAT CAV1 CCL2 CCNA2 CCNB1 CCND1 CD14 CD40LG CDK1 CDK2 CDK4 CDKN1A CES1 CHEK1 CHEK2 CHRM3 CHUK CLDN4 COL1A1 COL3A1 CTSD CXCL10 CXCL11 CXCL2 CXCL8 CYCS CYP19A1 CYP1A1 CYP1A2 CYP1B1 CYP3A4 DPP4 DUOX2 E2F1 E2F2 EGF EGFR EGLN1 EIF6 ELK1 ERBB2 ERBB3 ESR1 ESR2 F3 F7 FABP5 FASN FN1 FOS FOSL1 FOSL2 GJA1 GOT1 GSK3B GSR GSTM1 GSTM2 GSTP1 HIF1A HK2 HMGCR HMOX1 HSD3B2 HSF1 HSPA5 HSPB1 ICAM1 IFNG IGF2 IGFBP3 IKBKB IL10 IL1A IL1B IL2RA IL4 IL6ST INSR IRF1 KDR LDLR LTA4H LYZ MAOA MAP2 MAPK1 MAPK10 MAPK14 MAPK3 MAPK8 MCL1 MDM2 MET MMP1 MMP13 MMP2 MMP3 MMP8 MMP9 MPO MTTP MYC NCOA1 NCOA2 NFATC1 NFE2L2 NFKBIA NOS2 NOS3 NPEPPS NQO1 NR1I2 NR1I3 NR3C1 NR3C2 NUF2 ODC1 OPRM1 PARP1 PCNA PGR PLAT PLAU PLB1 PON1 POR PPARA PPARD PPARG PRKCA PRKCB PRKCD PRSS1 PSMD3 PTGES PTGS1 PTGS2 PYGM RAF1 RASA1 RASSF1 RB1 RELA RUNX2 RXRA RXRB SELE SERPINE1 SLC2A4 SLC6A2 SLPI SOAT1 SOAT2 SOD1 SPP1 SREBF1 STAT1 STAT3 SULT1E1 TEP1 THBD TOP1 TOP2A TP53 TYR UGT1A1 VCAM1 VEGFA XIAP

Column: Table1.DOCX-1-name
Genes (74): AKT1 APP AR BCL2 BCL2L1 CASP3 CASP8 CASP9 CAV1 CCL2 CCNA2 CCNB1 CCND1 CDK1 CDK2 CDK4 CDKN1A CXCL8 CYCS EGF EGFR ERBB2 ESR1 ESR2 FN1 FOS GSK3B HIF1A HMOX1 HSPA5 HSPB1 ICAM1 IFNG IKBKB IL10 IL1A IL1B IL4 KDR MAPK1 MAPK14 MAPK3 MAPK8 MCL1 MDM2 MMP1 MMP2 MMP3 MMP9 MPO MYC NFE2L2 NFKBIA NOS2 NOS3 NQO1 NR3C1 PARP1 PGR PLAU PPARA PPARD PPARG PRKCA PTGS2 RELA SERPINE1 SLC2A4 SOD1 SPP1 STAT1 STAT3 TP53 VCAM1

Column: Table1.DOCX-2-name
Genes (36): AKT1 BCL2 BCL2L1 CASP3 CASP8 CASP9 CCL2 CCND1 CXCL8 CYCS EGF EGFR ERBB2 ESR1 FN1 FOS GSK3B HIF1A HMOX1 ICAM1 IFNG IL10 IL1B MAPK14 MAPK3 MAPK8 MMP2 MMP9 MYC NFKBIA PPARG PTGS2 RELA STAT1 STAT3 TP53
